Paper: PMC12518348 (part 2 of 7)
Gene lists read by software from the paper's tables and supplementary files (Rummagene). Names were converted to human gene symbols, whatever the organism studied; row order is not kept.

Column: Table3.xlsx-HM_Survival-external_gene_name
Genes (72): ADGRL3, AHCY, ARHGEF6, ATP2B2, BMP5, BTG1, CCDC3, CCL14, CITED2, CLDN5, CLEC14A, CNRIP1, CTHRC1, DAP3, DMKN, EDN1, EFNB2, EPB42, ESPN, FAM171B, GFRA1, GIT2, GPIHBP1, GRIP2, GUCY1A2, HBZ, IFI44L, IFI6, IFIT3, IGF2, IRF2BPL, ISG15, KHSRP, KIF26A, KLHL13, KLHL5, MADCAM1, MAGED4, MB21D2, MMRN1, MX1, MX2, NET1, NUCLEOLIN, PELI2, PLIN4, PNCK, PRELID2, RBM15B, RETSAT, RPL13, RPL18, RPL3, RPL31, RPLP0, RPLP2, RPS27A, RPS5, RPSA, RSAD2, SNCA, SOX7, SULT1E1, SYT7, TIE1, TMCC2, TMTC2, TPCN1, ZFP36L2, ZNF44, ZNF587, ZNF777

Column: Table3.xlsx-SM_Survival-external_gene_name
Genes (491): ABCA4, ABHD16A, ABITRAM, ACOT2, ACOX1, ACSF2, ACTA1, ACTN2, ADAM15, ADAMTS3, ADAMTS4, ADAMTS5, ADCY3, ADCY5, ADCY9, ADGRA3, ADIRF, AGPAT3, AIF1L, AJM1, AK3, AKR1B1, ALDH16A1, ALDH2, ALDH4A1, ALDOA, ALKBH2, ALKBH5, ALS2CL, ANAPC15, ANAPC4, ANKH, ANKRD63, ANTXR1, AP4M1, APOOL, AQP3, ARB2A, ARHGAP24, ARHGAP31, ARHGEF10L, ARL4A, ARMC9, ARMH3, ARSJ, ASB6, ATP13A2, ATP1A4, ATP2A2, ATP5F1A, ATP5IF1, ATP6V0A1, ATP8B1, AZU1, B3GALNT1, BBS12, BCAT1, BCKDK, BLM, BLVRB, BMP5, BRICD5, BRPF3, C19orf12, CACNA1H, CACNA2D2, CALM1, CARHSP1, CASZ1, CAVIN3, CBX2, CCDC85A, CCM2, CCNJ, CCNY, CCNYL1, CD320, CDH1, CDK10, CDK16, CENPS, CEP162, CES3, CFAP36, CHSY3, CIC, CKB, CKMT2, CLBA1, CLCF1, CLEC14A, CLIC5, CLK2, CMTM3, CMTM4, CMTR2, CNTLN, COA1, COG2, COMMD6, COQ5, COQ8A, CORO2B, CRACDL, CRAT, CRMP1, CRY2, CSNK2A1, CSRNP2, CTTNBP2NL, CUTC, CYB5D1, CYP20A1, CYP3A4, CYTH1, CYYR1, DACH1, DALRD3, DCAF6, DCLRE1C, DCTD, DCUN1D2, DCXR, DDX39A, DDX50, DHFR2, DHX57, DIO3, DIS3L2, DNAH2, DNAH8, DNAJC14, DNMT3B, DOCK9, DPM2, DUSP12, DUSP7, ECH1, EEF1A1, EEF1A2, EFNA5, EIF1B, ELANE, ELF1, EPC2, EPHB4, EPOP, ERCC6L2, EVI5, EXT2, FAIM, FAM124B, FAM135A, FAM43A, FAM53B, FANCB, FBN2, FBXL6, FCGR2C, FDFT1, FGD5, FGF10, FHL1, FLG2, FLNC, FLYWCH1, FN3K, FUCA2, GAR1, GAS1, GFOD2, GIMAP6, GJA4, GJC1, GLI4, GLOD4, GPATCH2, GPIHBP1, GPR157, GPR161, GPR37, GRB10, GRK5, GYS1, HACD3, HAS3, HCFC1R1, HDAC4, HEATR1, HHIPL1, HLA-C, HMGCL, HNRNPL, HOXB3, HPS6, HSCB, HSDL1, HSF4, HSPB6, HTRA2, HYCC2, ID2, ID3, ID4, IDH2, IDI1, IDI2, IFFO2, IFI44L, IFIT3, IFT57, IL17B, IL32, ILRUN, INO80B, INPP5A, IP6K1, IRAK4, ISG15, ITGA10, ITGA11, ITGAX, KCNQ5, KCTD11, KCTD17, KCTD18, KIAA0753, KLF13, KLHL26, KRT1, KTI12, L2HGDH, LANCL2, LARGE1, LEF1, LIAT1, LRRC3B, LRRN3, LSM14B, LY6H, MAFA, MAP1LC3A, MARCO, MARK3, MCM7, MCM9, MEAF6, MEN1, MFAP5, MFSD6, MGAT5, MGST3, MINPP1, MKNK2, MMP9, MN1, MOB3C, MRPS18A, MSI2, MTF2, MTMR2, MTUS2, MYF5, MYH7, MYL2, MYL3, MYO18B, MYO7A, MYOC, NAA80, NARF, NCBP2, NCLN, NCOA5, NCOR2, NCS1, NDC1, NDUFA7, NDUFB11, NDUFS1, NDUFS4, NDUFV1, NEB, NIBAN3, NIPSNAP2, NKAPD1, NLE1, NLRC5, NOL3, NPR1, NSMCE4A, NTRK3, NUDT19, OAS1, OBI1, ODF2, ORC5, OSGIN1, OXR1, P4HA1, PAFAH1B1, PAFAH2, PALS1, PAQR4, PBX3, PCDH1, PCED1A, PCLO, PDHX, PDK1, PDLIM5, PEMT, PGF, PGRMC1, PHACTR3, PHPT1, PHTF1, PKD1, PKHD1, PLA2G4C, PLCE1, PLEKHO1, PLPP6, POLR3GL, POSTN, PPP1R27, PPP1R3E, PPTC7, PRDM4, PRDX3, PRG4, PRKD3, PRR32, PRUNE1, PRUNE2, PRXL2A, PSTPIP1, PSTPIP2, PTCD3, PUS7, PVALEF, PWP1, RAB17, RAB35, RABEP2, RABIF, RAMP2, RANBP6, RBM15B, RBM19, RCBTB2, RCC1, REPS2, RHOD, RHOQ, RIPK1, RLIG1, RMND1, RNF114, RNF215, ROBO4, RPP40, RPUSD1, RSAD2, RXYLT1, RYK, S100A1, S100A6, SCP2, SELE, SELENOK, SF3B4, SH2D3C, SHC3, SLC16A3, SLC25A42, SLC29A3, SLC31A1, SLC35A5, SLC38A7, SLC41A1, SLC6A8, SLC71A2, SLITRK4, SMAD3, SMAGP, SMARCAD1, SMARCC1, SMC6, SP5, SPDL1, SPG21, SPHKAP, SPMIP4, SPRING1, SPTBN2, SRP54, SRPX2, ST3GAL3, ST6GALNAC2, STARD3NL, STARD5, STK36, STK39, STON1-GTF2A1L, STX18, STYX, SUCLA2, SUCLG2, SULT1E1, SURF2, SVIL, SYDE1, SYNJ2, TAFA4, TASP1, TBC1D9, TBX2, TCF7, TCP11L1, TEK, TEN1, THADA, THG1L, THSD1, TIMM17B, TM2D3, TMED8, TMEM100, TMEM120B, TMEM18, TMEM39B, TMEM59L, TMEM88, TMTC1, TNFRSF14, TNNT1, TNNT2, TPM2, TPM3, TPPP, TRABD2B, TRMT6, TRPM4, TRRAP, TSPAN18, TSPYL4, TTC13, TTL, TTN, TUBA8, TUSC1, TWF2, UBE3D, UGGT2, UQCRC2, UQCRFS1, USHBP1, USP2, USP6NL, UTP14A, UTP20, UTP25, VEGFA, WDR3, WNT11, YPEL1, ZBED4, ZBTB4, ZFAND3, ZFAND4, ZKSCAN5, ZNF202, ZNF239, ZNF276, ZNF280B, ZNF324, ZNF417, ZNF433, ZNF44, ZNF510, ZNF518B, ZNF680, ZNF700, ZNF791, ZNF792, ZNF799, ZNF845, ZNF91, ZSCAN12, ZWILCH

Column: Table12.xlsx-LI_BW-Unnamed_0
Genes (48): ACRBP, ADIRF, ADRA1A, AKR1C2, ALOX15B, ALS2CL, APBB3, APOC4, APOL1, AQP9, ARMCX1, ATOH8, CCL19, CDHR1, COL24A1, DBNDD1, DHRS2, DUSP4, ELOVL4, EPB41L1, FNDC5, GCSAML, GSTP1, HOMER1, HSD11B1, HSD17B13, HSD17B6, IL6, IRF6, MLF1, NAT2, NPTXR, PGC, PNMA3, PPP1R3G, PRKCE, PTGDR2, PTX3, PZP, RAB24, SGIP1, SPTBN2, TAGLN, TRNP1, TUBE1, VEGFD, VNN1, ZFTA

Column: Table12.xlsx-LI_APG-Unnamed_0
Genes (413): ABCB1, ABCB10, ABCB4, ABCG2, ABI2, ABTB1, ACACA, ACSL6, ACVR2B, ADD1, AFF1, AGO2, AIDA, AK7, AKAP8L, AKR1B10, AKR1E2, ALAD, ALAS1, ALDH1B1, ALG3, ANKRA2, ANKRD9, ANP32B, AP2A1, AP2B1, AQP3, ARHGAP19, ARL4A, ARL4D, ARRDC2, ARSA, ASH2L, ATG14, ATG4D, ATOH8, ATOSB, ATP1B2, ATP7A, ATRX, B3GALNT1, BAIAP2L2, BCAR3, BCL2L1, BLCAP, BLVRB, BNIP3L, BPGM, BROX, BSG, BTRC, C9orf40, C9orf78, CA8, CALCOCO1, CASC3, CBFA2T3, CBX7, CCM2, CCND1, CCNDBP1, CCP110, CDC34, CDK19, CDKN1B, CENPC, CEP44, CEP76, CGA, CGGBP1, CITED4, CLDN10, CMAS, CNPPD1, COL25A1, CPEB4, CPOX, CR1L, CRYBG1, CTSH, CYBRD1, CYP2A7, CYP2B6, CYP2C19, CYP4F2, CYP4F22, DCAF12, DCK, DDB1, DDI2, DDX17, DDX6, DECR2, DENND4A, DENR, DFFA, DHX40, DIO1, DMTN, DPF2, DPM2, DYRK3, E2F2, ECHDC1, ECHDC2, EEF1AKMT4, EEF2KMT, EGFL8, EIF2AK1, ENDOD1, ENPP5, EP300, EPB41, EPG5, EPHA1, EPOR, EPS15, ERMAP, ETNPPL, EZH1, FAHD2A, FAM110A, FAM117A, FAM131A, FAM131C, FAM222A, FAM47E, FBXL20, FBXO30, FBXO7, FDX2, FECH, FGFR1OP2, FKBP8, FLACC1, FOXJ2, FOXO3, FOXO4, FUZ, GAA, GAB1, GATA1, GCKR, GCNA, GDA, GDPD5, GEMIN7, GLDN, GLRX5, GPATCH4, GPD1, GRWD1, H1-2, H2AC8, H2BC4, H2BC5, H2BC6, H4C3, H4C5, HADH, HAO2, HBD, HDX, HECTD4, HERC1, HES6, HEXIM1, HIPK1, HMBOX1, HMBS, HMGB2, ID1, IFIH1, IGBP1, INHBE, INPP5K, ITGA4, ITPA, JADE1, JARID2, KAT2B, KAT7, KATNAL1, KCNN4, KDM7A, KDM8, KIAA1586, KIDINS220, KLF3, KLHL25, KMT5C, LANCL3, LBH, LDB1, LMO2, LRRN2, LSG1, LYL1, LZTFL1, MACO1, MACROH2A2, MAFG, MAGIX, MAP4K5, MAPK1, MARCHF8, MARF1, MBNL1, MBOAT2, MECR, MED23, MED25, MFSD2A, MFSD2B, MICAL3, MIMS2, MINPP1, MKRN1, MOB1B, MOCOS, MON1A, MOSPD1, MRM3, MRPL58, MTERF3, MTMR3, MXI1, MYD88, MYH4, MZT1, NBPF12, NBPF8, NBR1, NCDN, NCOA4, NHLRC4, NHSL1, NOP2, NQO1, NR2C2, NSD2, NSD3, NT5M, NUDT5, NUP153, NUP62CL, OAS3, OASL, OGT, OSBP2, OTUB2, OTUD5, OXSR1, PABPC1, PAN3, PARN, PCGF5, PCYT1B, PDCD2, PEG3, PGD, PHF3, PIGQ, PINX1, PLAG1, PLCL2, PPARGC1B, PPM1A, PPME1, PPOX, PPT2, PRDX2, PRSS3, PTPMT1, RAB2B, RABEPK, RAD21, RAD23A, RAG1, RALBP1, RAPGEF2, RASSF4, RBM38, RESF1, RGCC, RGMA, RGS10, RGS2, RHBDD1, RHCE, RICTOR, RMND5A, RND2, RNF123, RO60, RPE, RRP9, RSBN1, RTP3, RUMY1, RUNDC3A, S100B, SAMD1, SAMD9, SCO1, SDCBP2, SDE2, SEC14L1, SEC62, SERTAD2, SESN3, SHROOM1, SLC12A6, SLC14A1, SLC22A16, SLC22A4, SLC22A7, SLC25A10, SLC25A39, SLC25A44, SLC29A3, SLC2A6, SLC35G1, SLC5A11, SLC7A2, SLFN14, SMAGP, SMARCC2, SMIM5, SNX10, SP4, SPECC1, SPTB, SREBF1, SRSF8, ST6GALNAC1, STAG2, STAM, STARD10, STK11, STRADB, STRN, STX7, SULT1C2, SYF2, SYNE3, TAFA4, TANGO2, TAP2, TBCEL, TBCEL-TECTA, TCF3, TCP11L2, TENT5C, TERF2IP, TESK2, TFDP1, THRSP, TIGAR, TIMM21, TLCD5, TM4SF18, TMEM131L, TMEM14C, TMPRSS2, TNRC6B, TNS1, TPD52L1, TPRA1, TRAK2, TRIM23, TRPV4, TSC1, TSPAN14, TSPAN15, TSPAN5, TSPO2, UBAC1, UBE2H, UBE2O, UBE2V1, UBP1, UBR2, UBXN6, UCP2, UGT3A1, UNC119, URGCP, UROD, USB1, USP12, USP18, USP24, USP7, VCF1, WDR26, WIPI2, WNK1, WNT5A, XK, XPO7, XPR1, YOD1, YPEL1, YPEL3, ZDHHC17, ZFP90, ZFYVE1, ZKSCAN8, ZNF12, ZNF451, ZNF581, ZNF83

Column: Table12.xlsx-LI_MM3-Unnamed_0
Genes (2252): A1BG, A4GALT, AADAC, ABCA13, ABCA7, ABCA9, ABCB10, ABCB4, ABCB6, ABCC3, ABCC4, ABCC5, ABCF2-H2BK1, ABCG2, ABHD2, ABHD6, ABI3BP, ABLIM3, ABTB1, ABTB2, ACAA2, ACADS, ACADSB, ACBD4, ACKR1, ACKR2, ACKR3, ACP3, ACRBP, ACSBG1, ACSL1, ACSL6, ACSM2A, ACSM2B, ACSM5, ACSS1, ACTA1, ACTC1, ACTG2, ACTN2, ACVR1C, ACY3, ADAM12, ADAM22, ADAM23, ADAM33, ADAMTS1, ADAMTS3, ADAMTSL1, ADARB2, ADCY7, ADCYAP1R1, ADD2, ADGRE1, ADH4, ADIPOR1, ADISSP, ADM, ADRA1A, ADRB2, AFF2, AFM, AFP, AGAP2, AGO2, AGPAT2, AGPAT4, AGRN, AGTPBP1, AHNAK2, AHSP, AIFM3, AJUBA, AK7, AKAP19, AKR1B10, AKR1C4, AKR1D1, AKR7L, ALAD, ALAS1, ALAS2, ALDH1A3, ALDH1B1, ALDH2, ALDH3B1, ALOX12, ALOX15B, ALOX5, ALOX5AP, ALPK3, ALS2CL, AMMECR1, AMPD3, ANG, ANGPT1, ANGPT2, ANGPTL2, ANK1, ANKLE1, ANKRD1, ANKRD13B, ANKRD18B, ANKRD27, ANKRD33B, ANKRD36, ANKRD36B, ANKRD37, ANKRD9, ANKS1B, ANKZF1, ANLN, ANO1, ANO5, ANOS1, ANP32B, ANXA2R, ANXA3, AOX1, APBA1, APCS, APOA4, APOA5, APOBEC3B, APOBEC3C, APOC1, APOC4, APOE, APOF, APOL1, APOL3, APOL4, APOL6, AQP1, AR, ARHGAP11A, ARHGAP11B, ARHGAP15, ARHGAP19, ARHGAP23, ARHGAP33, ARHGAP45, ARHGAP9, ARHGEF37, ARHGEF39, ARHGEF5, ARHGEF6, ARL4A, ARL4D, ARL6IP6, ARMH4, ARRDC2, ARSD, ART4, ASAH2B, ASAP1, ASF1B, ASH2L, ASNS, ASPDH, ASPM, ATAD3C, ATAD5, ATF5, ATG14, ATG4D, ATG9A, ATL1, ATOH8, ATOSB, ATP1B1, ATP1B2, ATP2A3, ATP2B2, ATP2C2, ATP7A, ATP8A1, ATP8B2, ATP8B3, ATP8B4, AUNIP, AURKA, AURKB, AVPI1, AVPR1A, AZU1, B2M, B3GALNT1, B3GNT3, B3GNT8, B4GALT3, BAAT, BACH2, BAIAP2L2, BANK1, BATF2, BBS12, BCAR3, BCAT1, BCL11A, BCL2L1, BCL2L11, BHMT, BIN2, BIRC3, BIRC5, BLM, BLVRA, BLVRB, BMP2, BMP2K, BNIP3L, BORA, BPGM, BPI, BRCA1, BRCA2, BRD8, BRICD5, BRIP1, BSG, BSPRY, BST2, BTBD16, BTG2, BTK, BTRC, BUB1, BUB1B, C10orf143, C11orf21, C11orf24, C16orf54, C17orf67, C18orf54, C19orf12, C1QTNF7, C1R, C1S, C1orf116, C1orf226, C21orf58, C4A, C4BPA, C5orf34, C6, C8A, C8B, C8G, C8orf88, C9, C9orf40, C9orf78, CA1, CA2, CA3, CA5A, CA8, CACNA1H, CALCA, CALCOCO1, CAMP, CAPG, CAPN13, CAPRIN2, CARD10, CARD11, CARD9, CASP8AP2, CASS4, CASTOR2, CBFA2T3, CBLC, CBX4, CCDC138, CCDC14, CCDC15, CCDC169, CCDC171, CCDC183, CCDC28B, CCDC34, CCDC77, CCDC80, CCDC88B, CCL16, CCL19, CCL24, CCL28, CCL4L2, CCN1, CCN2, CCN4, CCNA2, CCNB1, CCNB2, CCNB3, CCND1, CCND2, CCND3, CCNDBP1, CCNE1, CCNE2, CCNF, CCNG2, CCP110, CCR2, CCR4, CCRL2, CD101, CD109, CD14, CD200R1, CD22, CD300LF, CD36, CD37, CD69, CD79A, CD79B, CD80, CD83, CD9, CDC20, CDC25A, CDC25C, CDC27, CDC42EP1, CDC42EP3, CDC42SE1, CDC45, CDC6, CDC7, CDCA2, CDCA3, CDCA4, CDCA5, CDCA7, CDCA7L, CDCA8, CDHR1, CDHR5, CDK1, CDK6, CDKN1A, CDKN1C, CDKN2C, CDKN2D, CDKN3, CDS1, CDT1, CEACAM1, CEACAM21, CEACAM3, CEACAM4, CEACAM6, CEACAM8, CEBPA, CEBPE, CELF2, CELSR1, CEMIP, CENPA, CENPC, CENPE, CENPF, CENPH, CENPI, CENPK, CENPL, CENPM, CENPO, CENPP, CENPU, CENPW, CEP128, CEP135, CEP152, CEP250, CEP72, CEP76, CEP85, CES1, CES2, CES3, CFAP119, CFAP221, CFAP44, CFAP91, CFB, CFHR5, CFTR, CGA, CGREF1, CHAC2, CHAF1A, CHAF1B, CHCHD10, CHEK1, CHI3L1, CHIT1, CHORDC1, CHPF, CHRDL2, CHRFAM7A, CHRM3, CHRNA4, CHRNE, CHST1, CHST11, CHST2, CHTF18, CIDEC, CIITA, CIMAP1B, CIP2A, CISD3, CISH, CIT, CITED2, CITED4, CKAP2, CKAP2L, CKAP5, CKB, CKM, CKS2, CLC, CLDN19, CLDN2, CLDN3, CLDN7, CLEC11A, CLEC12A, CLEC4A, CLEC4D, CLEC4E, CLEC5A, CLGN, CLIC2, CLK1, CLK3, CLMN, CLSPN, CLYBL, CMPK2, CMTM5, CNPPD1, CNRIP1, CNTNAP2, CNTRL, COA3, COA7, COCH, COL11A1, COL12A1, COL16A1, COL17A1, COL21A1, COL24A1, COL2A1, COL4A5, COL7A1, COL9A1, COL9A3, COPZ2, COX7A1, CPA3, CPAP, CPB2, CPE, CPEB3, CPLX1, CPOX, CPTP, CPXM1, CPZ, CR1, CR1L, CRACD, CRB1, CREB3L3, CRIP3, CRISP3, CRLF3, CRP, CRYAB, CRYBG2, CSGALNACT1, CSKMT, CST7, CSTA, CTBP2, CTH, CTHRC1, CTSE, CTSG, CUBN, CX3CR1, CXCL1, CXCL10, CXCL3, CXCL5, CXCL6, CXCL9, CXCR4, CYB5A, CYBRD1, CYGB, CYP11A1, CYP17A1, CYP1B1, CYP21A2, CYP2A6, CYP2A7, CYP2B6, CYP2C18, CYP2C19, CYP2C9, CYP2D6, CYP2E1, CYP3A4, CYP3A43, CYP4F11, CYP4F12, CYP4F2, CYP4F22, CYTL1, DACT2, DAO, DAPP1, DBF4, DBH, DCAF12, DCK, DCLRE1B, DCLRE1C, DCP2, DDHD1, DDIAS, DDIT3, DDX11, DDX60, DECR2, DEDD2, DEF6, DEFA1, DEFA1B, DEFA3, DEFA4, DEFB1, DEK, DEPDC1, DEPDC1B, DEPP1, DGKG, DGKI, DGKK, DHFR, DHRS1, DHRS13, DHRS2, DHRS9, DHX40, DHX58, DIAPH3, DIO3, DIPK2A, DLGAP5, DMC1, DMRTA1, DMTN, DNA2, DNAH10, DNAH12, DNAH5, DNAJA4, DNAJB1, DNAJC6, DNAJC9, DNASE1, DNM1, DNM3, DOCK2, DOK1, DOK3, DPEP2, DPF3, DPM2, DPP4, DPY19L2, DSCAML1, DSCC1, DSN1, DSTYK, DTL, DTX1, DTX3L, DUOXA2, DUSP2, DUSP8, DYRK3, DZIP1, DZIP1L, E2F1, E2F2, E2F4, E2F7, E2F8, EAF2, EBF1, ECHDC2, ECHDC3, ECHS1, EDIL3, EEF2KMT, EEPD1, EFCAB12, EFEMP1, EFHD1, EFNA2, EFNA3, EGF, EGFL8, EGFLAM, EGLN3, EGR3, EHBP1L1, EHD4, EID2B, EIF1AY, EIF2AK1, EIF2AK2, EIF3CL, EIF5AL1, ELANE, ELFN1, ELN, ELOVL7, EMB, EME1, ENDOD1, ENO2, ENO3, ENPP7, ENTPD1, ENTPD2, EP300, EPB41, EPB41L1, EPB41L3, EPB42, EPHA1, EPHA2, EPHA4, EPHB2, EPHX1, EPOR, EPPK1, EPSTI1, EPX, ERCC6L, ERFE, ERICH5, ERMAP, ERP27, ESCO2, ESPL1, ESRRA, ETHE1, ETV7, EVA1A, EXO1, EZH1, EZH2, F11, F12, F13A1, F7, F9, FABP3, FAH, FAHD2A, FAM107A, FAM110A, FAM117A, FAM131C, FAM13A, FAM156B, FAM169A, FAM174B, FAM177A1, FAM178B, FAM184A, FAM234B, FAM47E-STBD1, FAM53B, FAM89B, FANCA, FANCB, FANCD2, FANCE, FANCG, FANCI, FAR1, FAR2, FAT3, FBF1, FBN2, FBN3, FBXL20, FBXO30, FBXO43, FBXO5, FBXO6, FBXO7, FBXO9, FCAMR, FCGBP, FCMR, FCN1, FCRL1, FDX1, FECH, FEN1, FER1L6, FERMT3, FETUB, FGA, FGF14, FGF23, FGFR1OP2, FGFRL1, FGL1, FHDC1, FHL2, FHOD1, FIRRM, FITM1, FKBP4, FKBP8, FLACC1, FLNC, FLT3, FMC1-LUC7L2, FMO1, FMO3, FMOD, FN3K, FNDC1, FOLR3, FOS, FOXJ2, FOXM1, FOXO3, FOXO4, FOXP3, FPGT-TNNI3K, FPR3, FRAS1, FREM1, FRMD4A, FSBP, FUOM, FUT1, FUT4, FUT6, FYB1, G0S2, G2E3, G6PD, GAB1, GAB3, GABRB3, GABRD, GABRP, GADD45B, GADD45G, GALK1, GALNT10, GALNT5, GALNT6, GAMT, GAPT, GARIN1A, GATA1, GATA2, GATA5, GBGT1, GBP1, GBP3, GCGR, GCKR, GCNA, GCNT3, GCSAML, GDA, GDF11, GDF15, GDPD5, GFER, GFI1, GFI1B, GFRA1, GFRA2, GGACT, GGT1, GINS1, GINS2, GINS4, GIPR, GJA1, GLDN, GLIPR2, GLRX5, GLYATL1, GMPR, GNA15, GOLGA6L4, GOT1, GP1BA, GP1BB, GP5, GP6, GP9, GPAT2, GPD1, GPIHBP1, GPR141, GPR146, GPR174, GPR37, GPR75, GPR84, GPR85, GPR88, GPRC5C, GPRIN1, GPSM2, GPT, GPX2, GRAP2, GREM1, GRIK5, GRINA, GRK6, GSTA1, GSTA2, GSTM3, GSTM5, GTF2IRD1, GTSE1, GXYLT2, GYPA, GYPB, GYPC, GYPE, H1-2, H1-3, H1-4, H1-5, H2AC11, H2AC12, H2AC13, H2AC14, H2AC15, H2AC16, H2AC17, H2AC20, H2AC21, H2AC25, H2AC4, H2AC6, H2AC7, H2AC8, H2AX, H2BC10, H2BC11, H2BC12, H2BC12L, H2BC13, H2BC14, H2BC15, H2BC17, H2BC18, H2BC21, H2BC26, H2BC3, H2BC4, H2BC5, H2BC6, H2BC7, H2BC8, H2BC9, H3-7, H3C1, H3C10, H3C11, H3C12, H3C13, H3C14, H3C15, H3C4, H3C6, H3C7, H3C8, H4C1, H4C11, H4C13, H4C14, H4C15, H4C2, H4C3, H4C4, H4C5, H4C6, H4C8, H4C9, HAAO, HACD4, HAGHL, HAMP, HAO1, HAO2, HAS2, HASPIN, HAUS4, HAUS8, HAVCR1, HBA1, HBA2, HBB, HBD, HBE1, HBEGF, HBG1, HBG2, HBM, HBQ1, HBZ, HCAR3, HDAC7, HDAC9, HDC, HDGFL3, HEBP2, HECTD4, HECW1, HELLS, HELZ2, HEMGN, HEPACAM2, HERC1, HERC5, HES4, HES6, HEXIM1, HGFAC, HIF3A, HINT2, HIPK1, HJURP, HJV, HK1, HK2, HLA-A, HLA-B, HLA-DQA1, HLA-DQA2, HLA-DQB1, HLA-F, HLF, HMBS, HMGA1, HMGA2, HMGB2, HMGCL, HMGCS2, HMGN5, HMMR, HNF1A, HOXB2, HP, HPD, HPDL, HPR, HPS5, HPX, HRH1, HROB, HS6ST1, HSD11B2, HSD3B7, HSF4, HSP90AA1, HSPA1A, HSPA1B, HSPA1L, HSPA6, HSPH1, HTR4, HTRA1, HTRA3, HYAL2, HYLS1, IBA57, ICAM4, ICAM5, ID1, IDNK, IDUA, IER5L, IFI30, IFI35, IFI44, IFI44L, IFI6, IFIH1, IFIT1, IFIT1B, IFIT2, IFIT3, IFIT5, IFITM1, IFITM2, IFITM3, IFT52, IFT56, IGDCC4, IGF1R, IGFALS, IGFBP4, IGFLR1, IGLL1, IGLL5, IGSF10, IGSF23, IGSF6, IKZF1, IKZF2, IKZF4, IL12RB2, IL17RE, IL1B, IL1R2, IL21R, IL32, IL36R, IL40, IL4R, IL6, IL7, INCENP, INHBB, INHBC, INHBE, INKA1, INKA2, INPP4B, INPP5D, INTS6L, IP6K3, IPCEF1, IRAG1, IRAG2, IRF6, IRF7, IRF9, ISG15, ISG20, ITGA2B, ITGA4, ITGAM, ITGB3, ITGB4, ITIH4, ITLN1, ITM2A, ITPRIPL1, IYD, JAK2, JARID2, JCHAIN, JUN, KAT2B, KATNAL1, KBTBD8, KCNAB1, KCND3, KCNE5, KCNH2, KCNJ11, KCNJ12, KCNJ16, KCNJ3, KCNK1, KCNK3, KCNMB4, KCNN1, KCNN4, KCNQ4, KCNQ5, KCTD14, KCTD19, KCTD9, KDM5D, KDM7A, KDM8, KEL, KHK, KIAA0753, KIAA1586, KIF11, KIF14, KIF15, KIF18A, KIF18B, KIF20A, KIF20B, KIF22, KIF23, KIF24, KIF26A, KIF2C, KIF3C, KIF4A, KIF5C, KIF7, KIFC1, KIT, KLC3, KLF1, KLF13, KLF5, KLHL25, KLHL41, KMT5A, KMT5C, KNDC1, KNL1, KNSTRN, KNTC1, KREMEN1, KRT1, KRT13, KRT18, KRT19, KRT6C, KRT7, KRT8, LAD1, LAG3, LAIR1, LAMA3, LAMB3, LAMC2, LANCL3, LAP3, LAT, LAYN, LBH, LBR, LCAT, LDAF1, LDB1, LDB3, LDHB, LEAP2, LEF1, LGALS12, LGALS2, LGALS3BP, LGI4, LGR5, LIAT1, LIG1, LIME1, LIN28B, LIN9, LMNB1, LMNB2, LMO2, LNPK, LONRF2, LONRF3, LOX, LOXL1, LOXL3, LOXL4, LPA, LPAR2, LPL, LRATD1, LRG1, LRP3, LRP8, LRR1, LRRC20, LRRC37A2, LRRC37A3, LRRC37B, LRRC61, LRRC75A, LRRCC1, LRRK1, LRRN1, LRRN2, LSP1, LSR, LTBP1, LTBP2, LTBR, LTF, LUM, LXN, LY6E, LY6G6F, LY75, LYL1, LYSMD2, LYZ, LZTFL1, MACIR, MACROD1, MAD2L1, MAFG, MAN2A2, MAOA, MAP1A, MAP1B, MAP1LC3A, MAP2, MAP2K3, MAP7, MAPK4, MARCHF3, MARCHF8, MASP2, MATCAP2, MATK, MAZ, MB, MBD4, MBL2, MBNL3, MBOAT2, MCEMP1, MCHR1, MCM10, MCM2, MCM3, MCM4, MCM5, MCM6, MCM7, MCM8, MCTP2, MDGA1, MDK, MED12L, MED25, MEGF6, MELK, MEP1A, METRN, METTL1, METTL4, MFSD2A, MFSD2B, MGAM, MGAM2, MGAT3, MICAL2, MICALL2, MID1IP1, MID2, MIGA2, MIMS2, MINPP1, MIS18A, MIS18BP1, MKI67, MKRN1, MLC1, MLLT11, MLLT3, MLPH, MLXIP, MME, MMP15, MMP16, MMP9, MMS22L, MND1, MNDA, MNMIP1, MOB1B, MOCOS, MOGAT2, MOGAT3, MORC3, MOSPD1, MPC1, MPIG6B, MPL, MPO, MPP1, MPPED1, MRAP, MRC2, MRE11, MROH2B, MROH6, MS4A3, MSH2, MTFR2, MTHFD2, MTMR8, MTSS2, MTURN, MUC1, MUC3A, MUC6, MUSTN1, MVP, MX1, MXD3, MXD4, MXI1, MYB, MYBL1, MYBL2, MYBPC1, MYC, MYCN, MYD88, MYEF2, MYH14, MYH4, MYH8, MYL3, MYL4, MYL7, MYLIP, MYO18B, MYO7A, MYOCD, MYOM1, MYRF, MYT1, MZB1, MZT1, N4BP3, NAGLU, NANOS1, NARF, NAT2, NAT8, NATD1, NBEAL2, NBPF8, NCAM2, NCAPD2, NCAPD3, NCAPG, NCAPG2, NCAPH, NCEH1, NCF1, NCOA4, NDC80, NDE1, NDEL1, NDRG1, NDUFAF4, NEB, NECTIN2, NEDD1, NEFH, NEIL2, NEIL3, NEK2, NEMP1, NEU4, NEXN, NFATC4, NFE2, NHLRC4, NINJ1, NINJ2, NKAPL, NKD1, NKG7, NKX3-1, NLGN4Y, NNMT, NOD2, NOS1AP, NPIPB15, NPRL3, NPTX2, NQO1, NR1D1, NR1D2, NR1I2, NR4A2, NRG3, NRGN, NRK, NRM, NRROS, NSD2, NSMAF, NSMF, NSUN3, NT5DC2, NT5E, NT5M, NTN1, NTS, NUDT1, NUDT4, NUDT8, NUF2, NUP62CL, NUSAP1, NXF3, OAF, OAS1, OAS2, OAS3, OASL, OAT, OBSCN, OCA2, OCEL1, ODAD2, ODAD4, OGN, OIP5, OLAH, OLFM4, OLR1, ONECUT2, OR2A7, OR2W3, OR4K17, ORAI2, ORC1, ORM1, ORM2, OSBP2, OSBPL3, OSBPL5, OTUB2, OTUD3, OXCT1, P2RX1, P2RY1, P2RY2, P2RY8, P4HA1, PABPC4L, PADI2, PADI4, PAK3, PAN3, PANX2, PAPPA2, PARP10, PARP12, PARP9, PARPBP, PARVB, PASK, PAX5, PBK, PBX1, PCDH1, PCDHGB2, PCK1, PCK2, PCLAF, PCNA, PCNT, PCOLCE2, PCSK1N, PCYOX1L, PCYT1B, PDE11A, PDE5A, PDE8B, PDF, PDGFB, PDK1, PDLIM2, PDLIM7, PDZK1IP1, PDZRN3, PEG10, PEG3, PF4, PFKFB4, PGC, PGLYRP1, PGLYRP2, PGM2L1, PHETA1, PHF19, PHOSPHO1, PI15, PIF1, PIGQ, PIGZ, PIK3CD, PIK3CG, PIK3R6, PIM1, PIM2, PIP4K2A, PIP5K1B, PITHD1, PITPNM2, PIWIL4, PKD1L3, PKIA, PKMYT1, PKNOX2, PLA1A, PLA2G2A, PLAAT4, PLAC8, PLAG1, PLAGL1, PLAGL2, PLB1, PLCB4, PLCH1, PLCL2, PLCXD2, PLD4, PLD6, PLEK, PLEK2, PLEKHG4, PLGLB2, PLK1, PLK2, PLK4, PLPPR1, PLPPR3, PLSCR1, PLVAP, PLXNA4, PLXNB2, PLXNB3, PMAIP1, PNMT, PNP, POC1B, POC1B-GALNT4, POC5, POLA1, POLA2, POLD1, POLE, POLE2, POLQ, POLR1E, PON2, PON3, PPBP, PPFIBP2, PPIP5K2, PPME1, PPOX, PPP1R15A, PPP1R1A, PPP1R3B, PPP2R5B, PPT2, PRAM1, PRC1, PRDM6, PRDX2, PRELP, PRG2, PRG3, PRIM1, PRKAR1B, PRKAR2B, PRKCQ, PROC, PRODH, PRODH2, PRR11, PRR15L, PRR18, PRRT2, PRRT3, PRRT4, PRSS12, PRSS3, PRSS57, PRTG, PRTN3, PRUNE2, PSIP1, PSMB8, PSMB9, PSMC3IP, PSME2, PSRC1, PSTPIP1, PTGER3, PTGER4, PTGIS, PTGS1, PTGS2, PTK2B, PTK6, PTPN22, PTPN3, PTPN7, PTPRCAP, PTPRD, PTPRF, PTPRT, PTTG1, PTX3, PXDC1, PXMP2, PYGO1, R3HDM4, RAB15, RAB27B, RAB2B, RAB30, RAB38, RAB3C, RAB3IL1, RAB42, RAB44, RAB6B, RAB7B, RABL6, RAC2, RACGAP1, RAD18, RAD51, RAD51AP1, RAD54B, RAD54L, RAG1, RANBP3L, RAP1GAP2, RAPGEF2, RAPGEF4, RARRES2, RASA4B, RASD1, RASGRF1, RASGRP2, RASSF1, RAVER1, RBCK1, RBL1, RBM38, RBP2, RBP5, RCAN2, RCC2, RCSD1, RECQL4, REEP4, REEP6, RELT, RERG, RETN, RETREG1, REXO2, RFC3, RFC4, RFESD, RFLNB, RFWD3, RFX2, RFX3, RFXAP, RGCC, RGL4, RGN, RGS10, RGS14, RGS16, RGS18, RGS3, RGS4, RGS6, RHAG, RHCE, RHD, RHNO1, RHOB, RHOD, RHOH, RIMKLB, RIMS3, RIPOR3, RMI2, RNASE1, RNASE2, RNASE3, RND3, RNF10, RNF123, RNF144A, RNF145, RNF157, RNF182, RNF208, RNF24, ROBO2, ROR1, ROR2, RORC, RPIA, RPS6KA2, RRAD, RRM1, RRM2, RRS1, RSAD2, RSRP1, RTKN2, RTL9, RTN1, RTN4RL1, RTN4RL2, RTP3, RUMY1, RUMY2, RUMY3, RUMY4, RUNDC3A, RUNX2, RYR1, RYR2, RYR3, S100A12, S100A4, S100A6, S100A8, S100B, S1PR4, SAA1, SAA2-SAA4, SAA4, SACK1A, SACK1D, SACK1G, SAMD1, SAMD11, SAMD9L, SAPCD2, SAXO6, SCN5A, SCRN1, SDC1, SDCBP2, SDE2, SDK1, SDK2, SDS, SEC14L2, SEC14L4, SEC14L5, SELP, SEMA3A, SEMA3G, SEMA4D, SEMA7A, SEPTIN5, SERHL2, SERINC2, SERPINA11, SERPINA3, SERPINA6, SERPINB10, SERPINB8, SERPINC1, SERPINE1, SERPINF1, SERPINI1, SESN3, SGO1, SGO2, SH3BGR, SH3PXD2B, SH3TC2, SHB, SHBG, SHCBP1, SHFL, SHH, SHISA2, SHISA5, SHISA7, SHLD1, SHROOM1, SIAH2, SIDT1, SIGLEC12, SIGLEC15, SIGLEC16, SIGLEC5, SIK1, SIRPB1, SKA1, SKA3, SKAP1, SLA2, SLAMF7, SLAMF8, SLC10A1, SLC12A6, SLC13A3, SLC14A1, SLC15A2, SLC15A3, SLC16A12, SLC16A14, SLC16A3, SLC16A6, SLC16A9, SLC17A9, SLC1A1, SLC1A5, SLC22A1, SLC22A16, SLC22A4, SLC22A7, SLC24A3, SLC24A4, SLC25A10, SLC25A21, SLC25A30, SLC25A33, SLC25A36, SLC25A37, SLC25A39, SLC25A47, SLC26A8, SLC27A4, SLC27A5, SLC28A1, SLC28A3, SLC29A1, SLC29A3, SLC2A1, SLC2A10, SLC2A14, SLC2A3, SLC2A5, SLC35C1, SLC35F2, SLC35F6, SLC36A1, SLC37A2, SLC38A5, SLC38A8, SLC4A1, SLC51A, SLC51B, SLC5A1, SLC6A11, SLC6A19, SLC6A8, SLC6A9, SLC75A1, SLC7A1, SLC7A5, SLCO1B3-SLCO1B7, SLCO2B1, SLF1, SLFN11, SLFN13, SLFN14, SLIT2, SLPI, SMC2, SMC4, SMIM19, SMIM3, SMIM5, SMOX, SMPD3, SMTN, SNCA, SNX10, SNX22, SORCS3, SOWAHA, SOWAHC, SOX6, SP140, SP4, SPA17, SPAG4, SPATA2L, SPATA31H1, SPC24, SPECC1, SPEF2, SPHK1, SPIB, SPIN4, SPINT2, SPN, SPNS3, SPOCK2, SPP2, SPRYD4, SPTA1, SPTB, SPTBN2, SPTBN4, SPTSSB, SPX, SRD5A1, SRGN, SSUH2, ST14, ST6GALNAC1, ST6GALNAC2, ST6GALNAC4, ST8SIA1, ST8SIA3, ST8SIA5, ST8SIA6, STAM, STAP2, STAT5A, STBD1, STC1, STC2, STEAP4, STIL, STING1, STK11, STK17A, STK17B, STON1, STOX1, STRADB, STRIP2, STX2, SULT1A1, SULT1A2, SULT1C2, SULT2A1, SUSD3, SUSD4, SV2A, SWT1, SYCP2, SYK, SYN1, SYN3, SYNE3, SYNGAP1, SYNGR1, SYT12, SYT7, SYTL5, TACC3, TACSTD2, TAF4B, TAFA2, TAFA4, TAL1, TAMALIN, TANC2, TANGO2, TAP1, TAP2, TASL, TBC1D10C, TBC1D22B, TBPL1, TBX15, TCAF2, TCEAL5, TCEANC, TCF19, TCF3, TCIM, TCL1A, TCN1, TCP11L2, TDO2, TDRD15, TEC, TEDC1, TEDC2, TENT5C, TERF2IP, TESC, TESMIN, TESPA1, TET3, TFCP2L1, TFDP1, TFDP2, TFRC, TGM2, THBS1, THRA, THRSP, THSD7A, TICRR, TIGD2, TK1, TK2, TKFC, TLCD2, TLE6, TLN2, TM4SF5, TM6SF1, TM6SF2, TMA7B, TMC6, TMC8, TMCC2, TMEM119, TMEM131L, TMEM150B, TMEM158, TMEM163, TMEM164, TMEM176A, TMEM176B, TMEM184A, TMEM40, TMEM45B, TMEM54, TMEM63C, TMEM71, TMEM74, TMEM82, TMOD1, TMPRSS2, TMPRSS4, TNC, TNFAIP1, TNFAIP8, TNFRSF12A, TNFRSF19, TNFRSF1B, TNFSF11, TNFSF14, TNK2, TNNI1, TNNI2, TNNT2, TNNT3, TNS1, TONSL, TOP1, TOP2A, TOPBP1, TOX, TPD52, TPD52L1, TPRN, TPSB2, TPX2, TRABD2B, TRAF3IP3, TRAF4, TRAIP, TRAK2, TREML1, TREML2, TRERF1, TRIB1, TRIB3, TRIM10, TRIM14, TRIM29, TRIM50, TRIM58, TRIM59, TRIM69, TRIM9, TRIP13, TRO, TROAP, TRPM8, TRPV2, TRPV6, TSC22D4, TSKU, TSPAN13, TSPAN2, TSPAN32, TSPAN5, TSPO, TSPO2, TSPOAP1, TST, TSTD1, TTC36, TTF2, TTK, TTLL7, TTR, TTYH1, TUBA3D, TUBA8, TUBB1, TUBB6, TXK, TXN, TXNDC16, TYMP, TYMS, UBAC1, UBE2C, UBE2H, UBE2L6, UBE2O, UBE2S, UBE2T, UBXN10, UCP2, UGP2, UGT1A1, UGT1A4, UGT1A6, UGT1A9, UGT2B10, UGT2B4, UGT2B7, UGT3A1, UHRF1, UIMC1, UNC13D, UNC5CL, UNKL, UPB1, UPK3A, UPK3B, UPP1, UQCRQ, UROD, UROS, USP15, USP18, USP21, USP35, USP7, UTY, VAMP5, VAT1L, VCF1, VDR, VEGFC, VLDLR, VMO1, VNN1, VRK1, VSNL1, VSTM1, VTCN1, WASF1, WASF2, WDHD1, WDR17, WDR76, WFDC2, WHR1, WNK4, WNT11, WRN, WSCD1, WWC1, XAF1, XBP1, XDH, XIRP2, XK, XPO7, XRCC2, XRCC3, XYLT1, YBX3, YOD1, YPEL1, YPEL3, YPEL4, ZBTB49, ZBTB7C, ZC3H3, ZDHHC17, ZDHHC2, ZFP3, ZGRF1, ZIK1, ZIM2, ZMYND15, ZMYND8, ZNF208, ZNF213, ZNF215, ZNF223, ZNF235, ZNF257, ZNF273, ZNF385A, ZNF391, ZNF415, ZNF418, ZNF43, ZNF451, ZNF469, ZNF486, ZNF492, ZNF501, ZNF521, ZNF530, ZNF551, ZNF593, ZNF618, ZNF66, ZNF678, ZNF681, ZNF684, ZNF714, ZNF730, ZNF736, ZNF773, ZNF778, ZNF83, ZNF85, ZNF850, ZNF888, ZNFX1, ZP3, ZWINT, ZXDB
